Paper: PMC3136581
Source: Rummagene, which extracts columns of genes from supplementary tables. Genes are given as human symbols even where the study used another organism, and not in the table's order.

Column: NIHMS252054-supplement-1.docx-0-Locus_1_1
Caption: 0.05 and direction of coefficients consistent with the screening dataset, representing nine gene-gene combinations (**supplemental table 1**)
Genes (27): PDE1A, ESR1, MBP, GALNT2, IL2RB, PTPRE, PLCB4, ACTN1, PLA2R1, CYFIP1, SULT2A1, CARD8, PTPN7, RARB, NRXN1, PRKCA, FGD4, C7, CHRM3, ALK, GRIA1, LGR6, TSHR, TNFRSF1B, COL17A1, PRKD2, PRKG1

Column: NIHMS252054-supplement-1.docx-0-Locus_2_1
Caption: 0.05 and direction of coefficients consistent with the screening dataset, representing nine gene-gene combinations (**supplemental table 1**)
Genes (23): ACVR1, PECAM1, PIK3R1, ADRA1A, HBEGF, CSF2RB, PAK5, HNF4A, ETS1, MYH9, APOBEC3G, PLCB1, GALNT13, TIAM1, NOS1, PRKCA, CD40, SCIN, PTPRS, IL1RN, MYLK, PAK1, ITPR1
